Paper: PMC5659219
Gene lists read by software from the paper's tables and supplementary files (Rummagene). Names were converted to human gene symbols, whatever the organism studied; row order is not kept.

Column: peerj-05-3956-s002.txt--origin_col
Caption: Average fecundity, varroa-sensitive hygiene and infestation ratesA dataset containing the fecundity measures for varroa mites, the level of brood removal (VSH) and the proportion of infested cells determined on all test frames  Click here for additional data file
Genes (8): C5, C4A, C6, C7, C2, C12orf57, C9, C3
